Paper: PMC12903061
Source: Rummagene, which extracts columns of genes from supplementary tables. Genes are given as human symbols even where the study used another organism, and not in the table's order.

Column: ac5c05557_si_005.xlsx-MEK1_phosphopeptides-Symbol
Genes (1110): NGDN PPP4R2 ARHGAP5 SPTAN1 BPTF ZNF276 SP110 RBM5 TP53 REXO4 BOP1 KIAA1143 NEXN BRD2 AHCTF1 COPB2 EPPK1 MCM2 EIF4ENIF1 MYNN UBE2O NUP214 EHBP1 SLC4A7 GKAP1 CLPX YEATS2 SEC16A CHEK1 ZC3H18 LBR SNIP1 SLC35H1 FHOD1 KPNA6 CFL1 NBN MAVS TJAP1 CAMK2D ATRX STK11IP TCERG1 RBM15 HDGF PRPF3 CTTN DPYSL2 PRPF40A HSD17B4 PHRF1 SRRM2 SPIN1 VIM C1orf174 DNAJA3 ATP2B1 HTATSF1 PDHA1 BMS1 PPP1R12A ZC2HC1A BRAF ADD1 CDC42BPB ATF7IP HSP90AA1 H1-10 TAOK2 LRRC47 ILF3 ZNF316 H1-2 CRACD MORC2 EPS15L1 RPS14 ZKSCAN8 PPIG UBXN1 PCDH7 GTF2I XRN1 CDK7 SNX2 PPFIA1 PEA15 ZYX WDR46 MAP2K1 ERCC6 PRPF31 MAST4 CTR9 ZDHHC5 THADA EIF3G RANBP2 CEP350 TBC1D9B SRSF9 DNAJA2 ARID4B ARHGAP32 PPIP5K2 NUMA1 NOP58 PRKAA1 DDX42 CEP170 ZNF668 DTD1 PLCH1 H1-4 SSB RBM20 PRDM10 OTUD4 OBI1 NMT1 JOSD1 CDCA5 AMPD2 DCUN1D5 PAXBP1 MLF2 DOT1L VIRMA SF3B1 CSNK1D USP20 DOCK7 PTPN13 MCPH1 KIF1C SRP72 MCM4 SCAF8 RAF1 SMN1 RALGAPA1 API5 PSIP1 GTPBP4 SKA3 PRRC2C MAP4K4 EDC3 IRF2BP1 SCML2 LTV1 AGTPBP1 RACGAP1 TBC1D4 AKT1 ZNHIT6 CBX1 GRIP1 CCAR2 ZNF629 KDM2B EIF4G1 HSPH1 RPL14 RBBP6 TCOF1 MATR3 SLC39A7 CTCF LYAR C1orf35 TRA2B RSF1 PPP1R10 SENP6 FXR2 ZNF444 PHC1 CBX8 PTBP1 UFD1 RPTOR RTKN NIBAN2 LARP7 MLLT3 LRRFIP1 SLU7 HUWE1 EMD TAOK1 KAT7 ZMYND8 PEAK1 WDR44 RPL12 SLX4 DVL2 SF1 NCOR1 PARD3B HDGFL2 RPL22 BAZ1A USO1 KAT6A SCAF11 U2AF2 AKAP11 PRKAB1 USP16 CSTF3 WIPF2 UBN1 MSH6 DHX8 ZNF609 NAT10 MCCC1 CTNNB1 KDM3B MAPK1 INTS1 H1-3 EXOSC2 TRIM3 KIFC1 NUDC NELFA MCRS1 ESF1 CANX HASPIN PHF3 EIF4G2 KIF18B TICRR NAP1L1 PCF11 JAZF1 NCOA7 ZFP64 FAM133B WDR77 DLGAP5 CRTC2 DYNC2I1 TOP1 PUM2 MEPCE KIF21A ATXN2L BARD1 SMARCC1 SND1 BAP1 RAVER1 DNAJA1 GATAD2B MPRIP NEFM ZNF281 CDC20 MTA2 GPBP1 L3MBTL3 SAFB TNRC18 RBM34 FAM193B RSL1D1 WIPI2 KPNA3 SNW1 CALD1 RCC2 HMGA1 ING5 WASL NUP153 AKAP8L R3HDM1 NCKIPSD IWS1 LSM12 PPP1R9A PAK1IP1 POLA2 PELP1 PRRC2B BCKDK TASOR2 BLM CCNL2 ROCK2 IREB2 CTPS1 NR3C1 ZFHX4 RESF1 FTSJ3 EBAG9 DSP CHD8 ZRANB2 LARP1 ANKHD1-EIF4EBP3 RB1CC1 BYSL DAAM2 EIF2S2 PATL1 CAD EPB41L5 AGPS DCLK1 ATXN2 CWF19L2 LUC7L3 CPSF4 SREK1IP1 SEC22B IGF2BP1 PAK2 PRKDC DDX10 BCOR FAM76B EIF4B RNF8 GPATCH2 SSRP1 U2SURP ZNF318 ESRRA BAIAP2L1 RAI1 CHAMP1 EIF2B1 FLYWCH2 ZFP91 HDAC1 GNL3L GPATCH8 ZNF852 COMMD3-BMI1 GTF3C4 SH3KBP1 INCENP C2CD5 PABPN1 SAP30BP MAP4 CLK3 TMEM94 GNL1 TCF20 CDR2 NIFK JAKMIP2 ANKRD17 RANBP1 PGRMC2 RRP1B DDX51 NOL12 DLG5 NASP PCDH9 HAUS6 DCP1A OSBPL8 HIC2 UTP3 USP42 DNAJB1 COIL SGO2 SRSF10 WDR70 MARCKS MPHOSPH10 ATRIP LIN54 GLCCI1 HNRNPD UBR4 SETX RIOK1 EXO1 N4BP1 MDC1 HDLBP EIF5B RNF138 CCDC86 PRPF40B RBM15B PBRM1 DBN1 RBMX2 BICD2 GTPBP1 RPL4 WIZ ZNF638 GBF1 H2AX HIRIP3 INO80 RBM14-RBM4 MON2 SMARCA2 AATF TOP2A MACF1 LYN RPS3A BABAM1 AFTPH NKAP MAGED2 HNRNPK SALL1 MRPL55 USP10 CENPC FNBP4 PDPK1 BBX PARP2 NF1 ASH1L SERINC1 KLC3 SFSWAP SYMPK ZC3H13 FIP1L1 LAS1L SUPT5H ZFC3H1 VIPAS39 WBP11 MORF4L2 CETN2 SLC1A5 BOD1L1 EEF1D PHF2 PHF8 SPATS2L RPRD2 MBD3 ZC3H15 MARCKSL1 KLF16 RREB1 JPT1 CNP SRPK1 ADNP CHD7 KHDRBS1 ZMYM2 CWC22 DYNC1H1 CCSAP SUB1 MED14 SCAF4 SART1 XRCC1 PLEC IRF2BP2 TPD52L2 GTF2F1 MAP3K2 SH3D19 HP1BP3 PNISR ZSCAN29 MED1 BIVM-ERCC5 NOP2 ZBTB7A NCOA6 ENSA EMG1 RPL19 CEP135 PUM1 ZNF800 GPS1 NUP93 NUFIP1 UFL1 TANC2 CDK12 YRDC RSBN1 HJURP ZCCHC17 TOMM70 MACROH2A2 GNAS ZBTB11 RIPK2 TP53I11 PIK3C2A DSG2 GLYR1 HSPA8 RBM6 DAXX PPIL1 SACK1H MTMR12 NSRP1 SSR1 ZBTB10 ZNF580 NUMB PAK4 ZNF764 SLK TOR1AIP1 AKAP17A SH3RF3 SLC16A1 MAP1S MED19 KIAA1671 GIN1 PALD1 SMG1 ZNF740 NDRG1 TTF1 RAD18 WDR33 CCDC85C TMX1 SPAG9 SRGAP2 THOC2 NKAPD1 CASKIN1 YJU2 TP53BP2 TMPO TNIK NOLC1 ZMYM4 CENPF NOC2L NSUN4 CEP43 RANBP3 NOC3L TIAM1 PLCE1 YTHDC2 IBTK MSL2 VDAC1 NSD1 MTA1 DIDO1 CTNND1 BRPF3 TASOR RPS19BP1 ZC3HAV1 SLC35G2 PKMYT1 PHC2 TNS3 SMC1A CLASP1 SMC4 ANAPC1 ALKBH5 KIAA0930 ZFR ZNF593 EIF4EBP1 SYNRG SNTB2 MAP1B NOB1 ASF1A OSBPL3 SIN3A RNF20 RBM33 PIMREG HSP90AB1 GATAD2A ZNF711 TFAM USP36 TPX2 PTPN2 LGALSL NRG1 BCORL1 HNRNPA3 PHKA2 ZNF768 ZNF395 NUFIP2 ZC3HC1 UTP20 JPT2 TAB2 NAV1 SLC7A5 HMGN3 NCAPH DVL3 CHLSN CHERP MIDEAS FSAF1 DNAJC9 C2CD2L RRP36 EIF2B5 UBAP2L CCNL1 KIF22 CCDC137 CEBPZ MECP2 MAP7D3 ZZZ3 POLR3C ARAF RP9 LIG3 PSMD2 PHACTR4 RPL30 TRIM47 PRKD1 CCDC6 HMGXB4 UTP14A CCNK NUSAP1 HCFC1 PBDC1 C11orf58 ACLY STK3 HNRNPUL2 EZH2 KANK1 IGHMBP2 ACIN1 SSX2IP NIPBL ARGLU1 SCFD1 DDX55 TP53BP1 TET2 IQSEC1 KNL1 RFC1 RBM17 NCOR2 DCP1B KCTD12 KNOP1 AKAP13 TCF25 CDC5L FOXK1 STK10 AAAS ZNF644 RPS8 MYH9 TFPT PWP1 IARS1 DDX1 RTN4 GZF1 RNPS1 DNM1L NCAPD2 TRIM28 NOL8 ZNF22 SP9 NKTR DLG1 YTHDC1 AAK1 HOXD11 WNK1 SSH1 APTX ZNF777 DNMT1 GOLGB1 GTF3C1 SLMAP FNBP1L HMGN1 CDK11B NOP56 BSG MCM3 SUGP2 MARS1 SNRNP70 ZBTB21 NPAT PRPF38A PCBP2 SZRD1 CDK17 SYAP1 FGD1 RPL24 RBM25 MAP7D1 RLIM AP3B1 NONO SLC38A1 TMA16 CALU MAGEH1 ZNF512B VDAC2 FARP1 RING1 GPSM2 DCAF10 MRE11 BCR RPL23A PKN2 CXXC1 C12orf43 MEAF6 PPAN-P2RY11 VAPB INO80B PNN EIF4G3 HNRNPA1 GNL3 MCM7 ARMCX5-GPRASP2 LARP4B SRFBP1 RB1 HSPB1 SEPTIN9 KLC2 TXLNA ZNF770 PLCB3 RABL6 FBXO11 RCOR1 LSM14A ZBTB24 MSL1 NSFL1C CD2BP2 POLD3 UBN2 DDX24 RAB11FIP1 CLN6 SF3B2 PARN RALY UBE2Q2 WDR11 CCNT2 CDC16 ANKRD11 SRSF6 SH3PXD2B EFHD2 MAP2K2 PGRMC1 STAU1 ZNF326 SMC3 POLR1G CHD3 BAZ2B CLNS1A TOP2B CAAP1 JPH1 NOP14 BAIAP2 EAF1 PRCC CACTIN RAD23B FAM117B MCRIP1 SRPK2 DDB2 PPIL4 SSR3 SLC6A15 ZNF521 STUB1 MFAP1 NF2 CHMP2B SRSF1 GPRIN1 ZNF687 DDX50 MELK SON DENND4C IRS4 LIMD1 IGF2BP2 CGN BAZ2A ADAR RAB11FIP2 DYNC1LI1 SETD2 PHIP INPP5F SNRNP200 SMNDC1 DDX23 DNTTIP2 REV3L PLEKHA5 WAPL DNAJC5 MBD1 TRIP12 IRS2 DKC1 MAGI1 RBM8A ARFGEF2 USP7 ZNF805 PRP4K WDR12 PRR12 BAG6 PTTG1 PALB2 SRRM1 FYTTD1 PDS5B ATAD5 DENND5B SMARCC2 ZNF106 PHF6 AKAP12 RSBN1L TACC3 DDX21 ARFGAP2 PTDSS1 BAZ1B HNRNPC SEPTIN2 IRF2BPL RPS6KA3 RPS27 AMOT TAF2 KTN1 NUP98 TPTEP2-CSNK1E DMAP1 MARK3 ARL6IP4 MICAL3 EIF3C XRN2 NFX1 DDX41 KSR1 TLE3 PDS5A ELOA KIF2A MTCL2 RRP1 LUZP1 WDR75 SRRT THRAP3 CLINT1 EIF2B4 CDK13 STRN3 CDCA2 DTL PABIR1 RIOK2 BUD13 MYO9B KPNA2 ILRUN ODF2 ARID3A MYBBP1A DDX27 KRI1 DDX47 MTDH AKAP1 FNBP1 RPL34 RIF1 TRAM1 FAM193A TAF3 ARHGAP17 UPF3A GAPVD1 GTF3C2 HDAC2 NOL6 GTSE1 RBMX ZC3H11A CBX3 CBX4 MTF2 MACROH2A1 RBM12B ZC3H14 UPF3B SMARCA5 DHX37 SPEN WASHC2A TJP1 RBM26 DDX11 DFFA SRSF11 SERBP1 MGA CD2AP EP400 CWC25 TAF12 CDC26 CLK1 SLTM KDM3A APC STMN1 AFF4 OTUD5 KIF5B G3BP1 G3BP2 MAP1A PRKD2 GIGYF2 LMNB2 ZDBF2 AHNAK LATS1 COPA SIPA1L1 LARP4 ARHGAP35 WDR59 NFKBIE NFIC SCRIB KMT2A ARID1A WDR3 CPSF2 MCM3AP ACACA RBM39 WDHD1 TTK OCIAD1 EPRS1 STAG2 PRPF38B DEK CAMSAP2 BRD9 XPC EPB41L2 ZNHIT3 HACD3 LUC7L2 ANLN SNX30 ITPRID2 MYH10 NXF1 HELZ CUL4B NOM1 NUF2 CDK1 ARHGEF11 ZNF710 MTA3 EIF3B RBM23 SURF6 ZNF280C ITSN2 LIMA1 UIMC1 PTDSS2 CDCA8 NPM1 PARP1 MPHOSPH8 CNOT12 EIF2B2 MARK2 OTUD3 ADD3 PGM3 EPC1 RBM10 FXR1 POP1 CHD1 REPS1 CAMSAP1 EPB41 DPYSL3 UTP18 TMCC3 CIT BUB1 LUC7L STXBP5 POLR1F JCAD BACC1 RAI14 POLDIP3 OSBPL6 AMMECR1L MYCBP2 SPTBN1 TFIP11 MKI67 PPHLN1 BRD7 SCAF1 DDX54 SUZ12 VPS72 STT3B NAP1L4 TBC1D10B TLN1 PRRC2A PRPSAP2 STIM1 RCC1 PHC3 ERRFI1 NEMF N4BP2 ZC3H4 RPL13 AFDN DHX16 ABI1 PPP4R3A TRA2A BRPF1 WDR43 USP39 USP9X DDX18 RPS6 PRKAR1A PGAM5 GPALPP1 HOXB6 BRD1 MAP3K7 PHF10 NSD2 YBX1 SRC

Column: ac5c05557_si_005.xlsx-MEK2_phosphopeptides-Symbol
Genes (1149): PTBP1 METTL3 EIF3G NTHL1 JPT2 CEP250 CANX BAG6 LUZP1 RB1 NSRP1 DAAM2 ESRRA USP39 TJP1 TP53 PHRF1 BBX HMGXB4 INO80 EAF1 EIF3B H1-2 GGT7 SZRD1 DDX27 SRRM2 NCOA6 ZNF764 MFAP1 RBM10 PPP4R3A NAP1L1 DNAJC9 BAP1 HSPH1 SYNRG SLC4A7 ZC3H13 DHX16 RIOK2 MAP1B BACC1 BRD9 SSR3 HDGF SH3D19 PRPF31 OTUD3 BIN1 MARCKS PHF6 DDX1 ARHGAP32 ARHGAP5 DCP1A KIAA1671 ERRFI1 SEPTIN9 STK11IP BAZ1A MCM3 COPB2 RBM33 SCAF11 VIM SURF6 MARK2 KIF2A ILRUN PRRC2C AMOT LRRFIP1 NUF2 RPGR CEP350 PRKD2 LUC7L3 PDAP1 PWP1 CAMK2D CNOT12 CCAR2 DNAJA2 ASF1A KDM2B STK3 FOXK1 PLCE1 ANKRD11 CHD8 EPC1 IGF2BP2 HOXD11 ABCC5 RACGAP1 DHX9 CHEK1 NRG1 PSMD2 INCENP PHC2 TACC3 DAXX SFMBT1 FUNDC2 HTATSF1 COIL WDR75 THOC2 SRPK2 HSPB1 N4BP1 FAM193A ERCC6 SURF2 IGF2BP1 MTA3 CTNNB1 ARAF DNAJA3 ZHX3 OBI1 U2AF2 PHC3 NBN ANAPC4 EIF2AK4 CUL4B USP7 PRPF38B KSR1 PSIP1 NF2 BRD2 PPIL1 VDAC2 PIK3C2A ZNF800 ALKBH5 MSL1 XRCC1 NELFA UTP14A CLK1 SETD2 SNTB2 UBN1 NOC2L TCF20 NUP153 RBM34 NMT1 TPX2 EP300 LIN54 KIF5B SH3RF3 ZNF609 ATAD5 TASOR NXF1 EIF4EBP1 KIDINS220 KCTD12 DDX23 PARD3 CLASP1 TOP2A FHOD1 LIMA1 FAM133B NOB1 AFF4 RBBP6 SLC35G2 HMGN1 C12orf43 IRF2BPL FARP1 GPATCH8 SRSF11 SMARCA5 GPS1 ZDBF2 ARID5B ZNF710 U2SURP NSUN4 CHD7 MAPK1 SLK SRC MCM2 ZNF770 AMPD2 LEO1 STIM1 LATS1 WNK2 PRPSAP2 AKAP8L KTN1 CTR9 DPYSL2 ARFGEF2 MORC2 FAM171A2 JOSD1 NFIA ZNF711 YTHDC1 LUC7L2 LARP4B ZNF629 SUGP2 ARFGAP2 SCRIB CCDC88A KAT7 UPF3B PDS5A NOL6 RPS2 ZBTB24 PTPN14 EPB41L5 MED14 EIF4G3 SH3PXD2B H1-4 DDX51 MIDEAS GPALPP1 SAP30BP CHAMP1 MKI67 ASMTL KHSRP JCAD RAPH1 ZNF521 LSM14A MAP3K2 CGN SSH1 TRIM47 BAIAP2L1 WDR77 BRAF SMARCA2 WDR46 USP9X DBN1 MACROH2A2 CDCA2 TFPT DNAJB1 PLEKHA5 DSP PHACTR4 SRP72 GPRIN1 ITSN2 ASXL2 BAZ2A CALD1 KNL1 SNIP1 HSPA8 COMMD3-BMI1 TTK SGO2 XRN2 TSPYL2 ZNF777 KNOP1 ARHGAP35 TNRC6B TSC2 ZNF281 ZC3H4 GNL3L RAVER1 MGA YTHDC2 ZNHIT3 SON PPP4R2 BARD1 ZNF580 STRN3 NCOR2 EIF4G2 RREB1 DDX50 G3BP2 CBX4 YRDC BICD2 MORF4L2 RBM20 ARMCX5-GPRASP2 EFHD2 BIVM-ERCC5 ADD1 DLG5 KLC3 DNTTIP2 MIS18BP1 RPS6KB1 SKA3 CHLSN PTDSS1 OTUD5 GTF2I ATRX PPP1R10 LYN PARP2 MSH6 AHNAK CDK13 TRA2B DDX41 CCNL1 CCNL2 G3BP1 PARP1 PRRC2A RBMX PBRM1 EIF2B2 YJU2 AMMECR1L IQSEC1 UPF3A APTX MCM3AP EDC3 NFATC2IP H2AX SRSF6 ZNF768 ZNF71 GLYR1 MPHOSPH8 PJA1 DCLK1 NOL8 FAM117B LAS1L ZNF592 RRP36 TOMM70 SNRNP200 CHD3 ARHGAP17 GAPVD1 RBM12B RBM15B RANBP3 CSTF3 RAB11FIP5 PPFIA1 ULK1 CCNYL1 MPHOSPH10 SMC4 PARD3B RIF1 GTPBP1 RPS8 ZFR CDK11B RSBN1 NCAM1 ING5 NSD2 MARS1 GTF3C1 CNOT3 TMEM94 CHERP SUB1 LRWD1 NOC3L NFIC NUFIP2 RALY EVL SNX2 MCM7 KIAA1143 IARS1 ZRANB2 IGHMBP2 SIN3A XPC ZYX EIF2B1 ADGRL2 YBX3 ATXN2 RBM15 TMPO PROSER2 C2CD2L CKAP5 EPRS1 PAK2 IRS2 ARL6IP4 JUN SETX AFDN CD2AP BRPF1 SUV39H1 SF3B2 EDC4 DENND4A CC2D1A CCDC85C EIF4B SLC16A1 JPT1 BRD1 TAF12 PUM1 CDK1 COPA PLEC GPN1 SLC7A5 AKAP13 SMG6 KIF21A LIMD1 ZNF668 SMG7 PPHLN1 PHIP IRF2BP2 CEBPZ MED1 NOP56 GRIP1 RPL34 SLC1A5 PHKB SSR1 PALLD DDX24 ZFP91 SYDE2 ENSA NPM1 DEK NUDC MEAF6 MAP4K4 CCDC6 CBX1 SPINDOC ADD3 GATAD2A UIMC1 SACK1G CAD TOP1 FGD1 KIAA0930 PRP4K PRR12 TTF1 NUP214 MED19 SLC39A7 ZFP64 BSG MARK3 VIRMA RAB11FIP2 APC UBR4 NIFK GTF3C2 COPS3 KMT2A C11orf58 AKAP1 FSAF1 PABIR1 DYNC2I1 SF3B1 RAF1 HASPIN AHCTF1 SRSF10 DDX42 TRA2A GPATCH2 PACSIN3 WRNIP1 CTPS1 SREK1IP1 ABTB3 MICAL3 UBXN1 PSEN1 HUWE1 DDX55 R3HDM1 MPHOSPH9 RSF1 MAGED2 CDC5L REXO4 PAK1IP1 CCSAP MAP1S RPS14 EIF3C BRPF3 MAST4 RTN4 TP53BP2 PKM SPTAN1 DDB2 HSP90AA1 CDK12 PDHA1 SMN1 FMR1 NOP14 MLF2 RIPK2 FXR2 ABI1 UFL1 NUMB BUD13 ZBTB11 HMGA1 SIPA1L1 EPB41 CLSPN ZNF608 MICALL1 SPEN STXBP5 PNISR SF1 KPNA6 ATP2B1 RRP1B TRIM3 TP53BP1 ZC3HC1 RLIM PHKA2 DDX18 INPP5F CBX3 DHX37 SLC35H1 RRP1 ADAR TCEA1 DCAF10 CCDC86 ZNF532 PNN VPS72 HMG20A LMOD1 NUP98 SSRP1 RNF138 FAM76B SPATS2L CIT RCC2 DYNC1LI1 PAXBP1 SNX30 HSP90AB1 INO80B MRPL55 NCAPD2 UTP3 CEP192 CWF19L2 ZC2HC1A IRF2BP1 RPS3A ZNF106 PCDH9 HNRNPK UBE2O TMCC3 BUB1 SEC22B NUP88 SCFD1 WDCP NKAP ZNF641 PPP1R9A CLNS1A SLC6A15 POLA2 SRRT RPL23A AKAP12 WASL NEMF ARHGEF2 PTS RPL30 PPP1R12A RP9 TNIK GIN1 FTSJ3 EMG1 MTA2 ZC3H15 ITPRID2 CDCA8 ZDHHC5 GZF1 MCCC1 PAK4 MACROH2A1 LARP1 OTUD4 DOT1L RPS27 EP400 KLF16 UBE2Q2 WDR33 SCML2 GNL3 BAIAP2 TRAM1 MAP2K2 EIF2S2 USP42 DYNC1H1 BYSL STK10 ELOA MTA1 RANBP1 RPS6 AATF WNK1 CFL1 LZTS2 ZNF687 POM121 FMNL2 RBM5 ZC3H18 ZNF512B RPRD2 BOP1 SYMPK LRRC47 NAT10 MYCBP2 DHX8 STAG2 PGRMC2 ZNF22 MAP3K20 SSB BCOR TOR1AIP1 ZBTB21 PUM2 TAOK2 DVL2 SALL2 RAB11FIP1 DPYSL3 LYAR KDM3A DDX10 NOP2 MPP2 CDS2 ACLY RALGAPA1 SRRM1 RCOR1 WDR12 DNM1L LARP7 SFSWAP NASP FAM117A WIZ ATF7IP NR3C1 UFD1 PHF2 SP110 MAST2 PALD1 ESF1 KDM5A SP9 ZNF593 ZMYM4 BCKDK SPTBN1 TXLNA SSX2IP MTCL2 TLN1 CAMSAP2 JPH1 DVL3 EPS15L1 L3MBTL2 ARID3A HIC2 SDE2 NUCKS1 NONO RPS19BP1 SH3KBP1 USP10 CTCF CEP170 ANKRD26 CAAP1 USO1 DENND4C POLR1G PTPN2 NOP58 PLCD3 HIRIP3 HNRNPA3 PLCH1 BAZ1B CLASP2 HDAC1 ZC3H14 SCAF4 WBP11 BRD7 RANBP2 RAI14 BLM IBTK STUB1 EIF2B4 TCERG1 PRKAB1 SRSF1 RPL13 REPS1 NUP93 TMX1 RRP12 CWC22 PHF10 LGALSL NEFM RNPS1 ZFC3H1 LBR CPSF4 RBM17 HP1BP3 CASKIN1 TIMELESS NFKBIE DLGAP5 NIPBL RBM8A RNF8 ZNF740 TAF2 RAI1 SMARCC1 AKAP17A KIFC1 MYH10 MED26 DDX21 TRIP12 DTD1 STMN1 PLCB3 ILF3 KRI1 KLC2 MAP1A EMD WIPF2 PKN2 RALBP1 FLYWCH2 BAZ2B TCF25 PRKD1 OSBPL3 HNRNPA1 YEATS2 RPL14 MYH9 HACD3 SMG1 PRCC SALL1 TAB2 ATXN2L SUPT20H NCAPH RBMX2 MAVS TOP2B AKAP11 MBD3 TRIM24 PCF11 C1orf174 TFAM NSFL1C ARID1A TASOR2 KHDRBS1 TCOF1 TJP3 TSC22D4 AP3B1 FNBP4 BOD1L1 ZZZ3 ZCCHC17 VAPB SLC12A2 ARID4B PHF3 LTV1 MYO9B CDC20 CEP57 EIF4ENIF1 MAP7D1 DMAP1 POLDIP3 PPAN-P2RY11 XRN1 CRACD DKC1 IRS4 POP1 PRKAA1 CHAF1B UTP18 MYBBP1A DCP1B HCFC1 MAGI1 GTF2F1 ZC3H11A ANLN RCC1 GOLGA4 MAP2K1 TET2 TNS3 TBC1D4 MAP4 C2CD5 SMC3 WDR3 RABL6 RBM14-RBM4 NUSAP1 RRM2 EPB41L3 RPTOR PTPN13 NKAPD1 ARGLU1 HMGN3 GPBP1 TAOK1 LSM12 NKTR NCOR1 ODF2 CNP NUP210 RPL12 SLU7 RPP38 ADNP NUP35 CBX8 SPAG9 ANKRD17 MARCKSL1 CTTN MLLT3 CENPF GATAD2B KDM3B TFIP11 HNRNPD ZC3HAV1 PFKFB2 HAUS6 POLR1D CLK3 KAT6A SCAF1 WIPI2 DTL SLTM MEPCE SAMD1 CDC26 LRRFIP2 MATR3 PRRC2B PDS5B HNRNPUL2 MBD1 PIKFYVE CTNND1 UBAP2L MCRIP1 KIF18B USP16 NUMA1 TBC1D10B CD2BP2 RBM39 SMARCC2 PPP6R1 KIF22 DENND5B STT3B CCNK SEC16A CAMSAP1 HELZ HDLBP SMARCAD1 RBM25 CEP128 ZNF852 CDYL ACACA MAGEH1 HSD17B4 API5 LIG3 POLR1F PIAS1 AAAS NOM1 DNMT1 FAM193B FXR1 MACF1 ATRIP ZNF638 ELF1 PRPF40B PTTG1 ZBTB10 KPNA3 BPTF SERBP1 GTPBP4 SRSF9 EZH2 PRPF40A SUPT6H TLE3 SEC24B CHMP2B CWC25 PRDM10 MELK EBAG9 RPS6KA3 NMD3 NOL12 ACIN1 FIP1L1 TRIM28 WASHC2A RPL19 CCNT2 HOXB6 WDR11 ZNF326 OCIAD1 LAMP3 EPB41L2 NPAT CENPU CXXC1 SND1 EXOSC2 RPL22 EIF4G1 CETN2 SNRNP70 PRPF3 DDX54 RNF20 ZNF316 RPL24 OSBPL6 CLINT1 MDC1 CNNM3 TNRC18 CEP135 SMNDC1 RIOK1 RFC1 SUPT5H WAPL THRAP3 MTDH SEPTIN2 ZNF703 WDHD1 TAF3 SLX4 ELAVL1 GIGYF2 CDK17 USP20 AAK1 CENPC PLCB4 CENPI PPIL4 SAMHD1 ZEB1 YBX1 ZNF280C NUFIP1 ZNHIT6 KPNA2 ASAP1 DIDO1 MTF2 KLF12 GOLGB1 HDAC2 USP36 SRFBP1 RSL1D1 MPRIP RPL4 BCR H1-10 EIF5B NSD1 PCBP2 TPI1 AKT1 SYAP1 H1-6 CCDC137 SART1 BABAM1 ZFYVE26 PPIP5K2 TMA16 ANKHD1-EIF4EBP3 SNW1 LARP4 NHS DCUN1D5 ZNF318 PGAM5 WDR44 SUZ12 NOLC1 PHC1 VDAC1 DOCK7 DNAJC5 RSBN1L PGRMC1 CRTC2 DDX47 NEK1 EIF2B5 OSBPL8 SRPK1 NGDN KLF2 CACTIN PKMYT1 PPIG PRPF38A ZNF805 SCAF8 CHD9 SRGAP2 IWS1 PALS2 AGPS PRKAR2A MAP7D3 AGTPBP1 LMNB2 SLC38A1 MAP3K7 PATL1 SACK1H EHBP1 ZSCAN29 WDR43 GNAS POLD3 FNBP1 SAFB GLCCI1 PGM3 PTDSS2 SMC1A TPTEP2-CSNK1E ZNF444 KIF23 C1orf35 ZMYND8 EEF1D PELP1 MCM4
